Paper: PMC8738452
Source: Rummagene, which extracts columns of genes from supplementary tables. Genes are given as human symbols even where the study used another organism, and not in the table's order.

Column: 18_2021_4065_MOESM6_ESM.xlsx-Upstream_Analysis-2000-2020_QIAGEN_All_rights_reserved; 18_2021_4065_MOESM6_ESM.xlsx-Upstream_Analysis-2000-2020_QIAGEN_All_rights_reserved_1
Caption: Supplementary file6 (XLSX 617 KB)
Genes (173): ADAMTS18 AGT ALDH2 ANGPT2 ANLN APEX1 APOE AR AREG ARNT ATF4 BMP6 BMP7 BRD2 BRD4 CCND1 CD28 CD38 CD40LG CGA CHRM1 CIC CLOCK COL18A1 COMMD1 CREB1 CREBBP CSF1 CSF2 CTNNB1 CTSG CXCL12 CXCR4 EDN1 EGF EGFR EGLN1 EGR1 EGR2 EIF4E EIF4EBP1 ELK1 EP300 EPAS1 EPHB1 ERBB2 ERBB4 ERN1 ESR1 ETS1 ETV4 F10 F2 F2R F3 F7 FGF2 FGF4 FGF7 FLI1 FMR1 FN1 FOS GDNF GH1 GLI1 GLI3 GMNN GNAQ GPER1 GRIN3A H1-6 HBEGF HGF HIF1A HIF1AN HIF3A HNF4A HOXA10 HRAS IDO1 IFNG IGF1 IKBKB IKBKG IL15 IL1B IL2 IL3 IL4 IL5 IL6 INS INSR IPMK ITGAV JUN JUNB KDM5B KLF4 LATS2 LEF1 LLGL2 MAP2K1 MAP2K5 MAP3K1 MAP4K4 MAPK1 MAPK3 MASTL MTOR MYC MYOD1 NAB2 NCOA3 NFE2L2 NFKB1 NFYA NGF NOX1 NRG1 NSUN6 NTF3 NTRK1 NUPR1 OSM PDX1 PGR PIM1 PLAG1 PRKCD PRKCE PTEN PTGS2 PTH PTHLH RAF1 REL RELA RET RGS2 RUNX3 S100A8 S100A9 SELP SEMA7A SGPP2 SNCA SOX4 SP1 SRC SRF SS18 STAT3 STAT4 STAT5A SYVN1 TCF4 TGFA TGFB1 TGFB3 THBS4 TNF TNFSF11 TP63 TREM1 TRH TWIST1 UCP1 VEGFA WNT3A WT1 XBP1

Column: 18_2021_4065_MOESM6_ESM.xlsx-Causal_Networks_gene-2000-2020_QIAGEN_All_rights_reserved; 18_2021_4065_MOESM6_ESM.xlsx-Causal_Networks_gene-2000-2020_QIAGEN_All_rights_reserved_1
Caption: Supplementary file6 (XLSX 617 KB)
Genes (900): ABCC4 ABCG1 ABI1 ACE ACP3 ACSL4 ACTN2 ADAM17 ADAMTS1 ADAMTS18 ADCYAP1R1 ADGRE5 ADRA2A ADRB1 AFP AGFG1 AGK AGRN AGT AGTR1 AGTR2 AIF1 AJUBA AKAP1 AKIP1 AKR1C3 ALDH1A2 ALDH2 ALKAL2 ALOX12 AMBP AMER1 AMOT AMOTL2 ANG ANGPT1 ANGPT2 ANGPTL1 ANGPTL3 ANGPTL4 ANO1 ANTXR1 ANXA5 APBB1 APC APEX1 API5 APOC2 APOC3 APPL1 APPL2 AR ARAP1 AREG ARF1 ARF4 ARHGEF16 ARNT ASGR1 ASGR2 ASIP ATE1 ATF2 ATF4 ATF6 ATP2A1 ATP2B2 ATP2B4 AVP AVPR1A AVPR2 AXIN1 AXL BACE1 BACH1 BAD BANP BAP1 BATF BAX BCL10 BCL2L14 BDNF BECN1 BIRC5 BMAL1 BMP2 BMP5 BMX BRAF BRD2 BRD4 BTC BTN2A2 C1GALT1C1 C1QTNF6 C5 C7 C8orf76 CA3 CACNA2D1 CACNG2 CADM1 CALCA CAMK2A CAMK2D CAMK2N1 CAMK4 CAND1 CARD14 CAT CBLC CBX5 CCDC6 CCK CCKAR CCL15 CCL2 CCL20 CCL5 CCN2 CCNG2 CCNH CD14 CD151 CD244 CD27 CD38 CD3E CD40 CD40LG CD46 CD53 CD79A CD81 CD9 CDA CDK11B CDK19 CDK5RAP3 CEBPD CELA2A CER1 CERK CERT1 CGA CHAD CHKA CHMP4C CHMP6 CHRM1 CHRNA1 CHRNA3 CHRNA4 CIC CIRBP CITED1 CLC CLCN5 CLEC1B COL18A1 COL4A1 COL4A3 COL4A4 COMMD1 COP1 COPS5 CR1L CRABP2 CREB1 CREBZF CREM CRK CRKL CRLF1 CRTC1 CRYGC CSF1 CSF1R CSF3 CST5 CTF1 CTSG CTSZ CUL5 CX3CL1 CXCL10 CXCL12 CXCL14 CXCL5 CXCR3 CYBB CYP1A2 CYP2B6 CYTH2 DAPK3 DAPP1 DCK DDIT3 DDX17 DDX5 DDX54 DGCR8 DGKH DICER1 DIRAS1 DLG3 DLG4 DNM1 DNMT1 DNMT3B DOK1 DPYSL3 DRD1 DRD5 DTNBP1 DUOX1 DUSP4 DUSP5 DUSP7 DUSP8 EAF2 ECT2 EDA EDA2R EDN1 EDN3 EDNRB EFNA5 EGF EGFR EGR1 EHMT1 EIF2A EIF3A EIF4E EIF4G2 ELANE ELK1 ENPP1 ENPP2 ENTPD5 EPAS1 EPGN EPHA2 EPHA4 EPHB1 EPHB2 EPO EPS8 ERBB2 ERBB3 EREG ERN1 ERRFI1 ESR1 ESRRA ETV4 EXOC5 EZH2 EZR F10 F2 F2R F2RL2 F3 F7 F8 F9 FAM120A FAU FBLN5 FBXO32 FBXO4 FCER1A FDPS FGF1 FGF2 FGF21 FGF3 FGF4 FGF6 FGF7 FGF9 FGFR2 FHL3 FHL5 FHOD1 FLI1 FLT1 FMR1 FOSL2 FPR1 FRAT2 FRS2 FRZB FSCN1 FYB2 G6PC1 GAB1 GABBR1 GADD45G GAK GAST GATA2 GCH1 GDF15 GDNF GEM GFAP GFER GFPT1 GH1 GHSR GIP GLI1 GLIS2 GLP1R GNA13 GNAI2 GNAL GNAQ GNAZ GNB5 GNG13 GNRH1 GP1BA GPER1 GPNMB GPRIN2 GRB14 GRB2 GRIN3A GRK2 GRM5 GRPR GSTA1 H1-6 HAS1 HAS2 HAVCR1 HBEGF HDAC7 HEYL HGF HIC1 HIF1A HIF1AN HIF3A HK1 HLA-C HLA-E HLX HMMR HNF1B HNF4A HNRNPA2B1 HOXA4 HOXA5 HP HPSE HRAS HSPB8 HSPBP1 HSPD1 HSPH1 HTR1B HTR2A HTRA1 HUNK HVCN1 ICAM3 ID3 IDO1 IFI6 IFNA4 IFNAR2 IFNE IFNGR2 IGF1 IGF2 IGF2R IGFBP1 IGFBP2 IGFBP4 IKBKG IL11RA IL16 IL18 IL1R1 IL1RAP IL33 IL34 IL5 IL6R IL9 ILF3 ILK INHA INS INSR IP6K1 IPMK IQGAP2 IRAK3 IRF8 IRS1 ISL1 ITCH ITGA7 ITGAL ITGAV JAK2 JAM2 JAM3 JUN JUND JUP KAT2A KCNJ11 KDM5B KDR KIDINS220 KISS1R KIT KITLG KL KLF11 KLF15 KLF3 KLF9 KLKB1 KLRF1 KNG1 KSR1 LAG3 LAMTOR2 LAMTOR3 LAPTM4B LASP1 LATS1 LATS2 LCAT LCK LGALS1 LGI1 LILRB1 LIMK1 LIN28A LINGO1 LMNB1 LMTK3 LMX1B LOX LPAR1 LPCAT1 LPIN1 LRAT LRBA LRIG1 LRRFIP1 LTB LTBP1 LY96 LYN MAD2L2 MADD MAOA MAP2 MAP2K1 MAP2K2 MAP2K7 MAP3K1 MAP3K10 MAP3K11 MAP3K2 MAP3K3 MAP3K7 MAP3K8 MAP4 MAP4K4 MAPK3 MAPKAPK3 MASTL MATK MBP MC1R MCAM MCF2L MEMO1 MEN1 MFN1 MFN2 MKNK1 MLST8 MMS19 MOG MOS MRTFB MST1R MTOR MTPN MUC13 MUC20 MUC4 MUCL1 MYB MYOCD MYOD1 MZB1 NAB2 NACC1 NASP NCF1 NCOA3 NCOA4 NCOR1 NCR1 NCS1 NEK10 NEU3 NEUROG1 NF1 NFATC4 NFE2 NFE2L2 NFYA NGF NGFR NHERF1 NKX2-5 NMB NMBR NMT1 NMT2 NMUR1 NMUR2 NOSIP NOTCH1 NOTCH3 NOX4 NPAS1 NPAT NPSR1 NR1D1 NRAS NRG1 NRG2 NRG3 NRG4 NSUN6 NTF3 NTRK1 NTRK2 NTS NUCLEOLIN NUPR1 NUS1 OAZ1 ODC1 OPA1 OPCML OPRM1 OR51E2 ORAI1 OTUD7B OXT OXTR P2RY1 P2RY11 PA2G4 PAK6 PANX3 PAQR3 PARD6G PARP14 PARP16 PAWR PAX8 PBK PCYT1A PDE10A PDE3B PDGFA PDGFB PDGFD PDK2 PDK4 PDX1 PEAK1 PELI2 PEMT PFDN5 PFKFB1 PGK1 PGR PHLDB1 PHLPP1 PI4K2A PIEZO1 PIK3R1 PIK3R2 PIKFYVE PIP5K1B PKD1 PKIA PLA2R1 PLAG1 PLAUR PLCB3 PLD1 PLD2 PLG PLPP1 PLXNB1 PLXNB2 POLG PON1 PPM1A PPM1B PPP1R1A PPP1R1B PPP2CA PPP2R2B PRCP PRDX6 PREP PRKCD PRKCE PRKCZ PRKD1 PRKD2 PRKD3 PRKG1 PRKG2 PRLH PRLHR PRMT1 PROK1 PROKR1 PROM1 PRPF6 PRR14 PRR5 PSAP PSMC5 PSMD4 PTEN PTGER2 PTGFR PTGS2 PTH PTHLH PTK2 PTK2B PTK7 PTP4A1 PTP4A2 PTPN18 PTPN3 PTPN7 PTPN9 PTPRA PTPRG PTPRK PTPRM PTPRO PTPRR PTPRZ1 PTTG1 PURA RAB1A RABGEF1 RACK1 RAD23A RAF1 RALGDS RALGPS1 RAP2B RAPGEF1 RAPGEF2 RASA2 RASD1 RASGRF1 RASGRF2 RASGRP1 RASGRP3 RASSF1 RB1CC1 RBFOX2 RBM8A RECK REST RET RFFL RGL2 RGS19 RGS2 RGS20 RHO RLN1 RLN3 RNF17 RNF20 RNF40 RNF41 RNF6 ROR1 RPL22 RPL7A RPS14 RPS6KA2 RPSA RRAS2 RTKN RUNX1 RUNX3 RUVBL2 RYR2 S100A7 S100A9 S100B S1PR2 S1PR3 SAMHD1 SAT1 SCG2 SCGB3A2 SDC3 SEL1L SELE SELP SEMA4C SEMA7A SERPINB4 SERPINH1 SESN2 SETD7 SFN SGPP2 SH3BGRL SH3BP2 SH3PXD2A SHC1 SHC3 SHC4 SHCBP1 SHH SHISA3 SIGMAR1 SIPA1 SIRPA SIRT6 SLC29A1 SLC30A1 SLC37A4 SLC39A10 SLC48A1 SLC4A7 SMAD1 SMARCA4 SMARCE1 SMPD1 SNAI1 SNCA SNCG SNX1 SOCS3 SOCS5 SOCS7 SORBS3 SOSTDC1 SOX4 SP1 SP4 SPARC SPATA2 SPEN SPIB SPINT2 SPP1 SPRED2 SRA1 SRC SS18 ST3GAL5 ST8SIA1 STAMBP STAT4 STC1 STRA6 STXBP3 STYX SUFU SULF1 SUSD3 SYCP3 SYK SYNE2 SYVN1 TAB1 TAB2 TAB3 TAC4 TACR1 TAF4 TBK1 TBP TBXA2R TCF4 TCL1A TEAD1 TEAD2 TEC TEX11 TFAP2C TFCP2 TFCP2L1 TFF2 TGFB3 TGFBI TGM2 THBS4 THRA TIPE2 TIRAP TLE1 TLR3 TLR8 TMBIM6 TMC6 TMC8 TMEM175 TMEM184A TMPRSS4 TMSB4X TNF TNFRSF11A TNFRSF13B TNFRSF1A TNFRSF1B TNFSF10 TNFSF11 TNIK TNK2 TP63 TRAF7 TRAP1 TRAPPC9 TREM1 TRH TRHR TRIB1 TRIM23 TRIM45 TRIM63 TRPC1 TRPC4 TRPC6 TRPV1 TWIST1 U2AF2 UBA2 UBA3 UBAP1 UBE2H UCHL1 UCP1 ULBP1 ULBP2 USP28 USP5 USP6 UXT VAV2 VAV3 VDAC1 VEGFA VGF VIPR2 VPS25 VTCN1 VTN VWC2 WBP2 WDFY2 WNT1 WNT3A WRN XBP1 YAP1 YES1 YWHAH ZBTB16 ZGPAT ZIC1 ZIC5 ZMIZ1 ZNF366 ZP3
